Source: Rummagene, which extracts columns of genes from supplementary tables. Genes are given as human symbols even where the study used another organism, and not in the table's order.

Genes (10): ATP5PF F10 F11 F12 F2 F3 F5 F7 F8 F9
Column: v1.xml-Table_1-Fractions

Paper: PMC6057617
